Source: Rummagene, which extracts columns of genes from supplementary tables. Genes are given as human symbols even where the study used another organism, and not in the table's order.

Genes (25): PRKAA1 MARK1 NAB2 BRSK2 GSK3A SIK3 EGR1 ROCK2 HGF IFNG TAOK1 MARK3 ROCK1 PHKG2 TAOK2 DKK1 RB1 SORL1 BRSK1 C5AR1 TTBK2 CDK5 CSNK1D PHKG1 MARK4
Column: ALZ-21-e14416-s001.docx-0-Gene_Symbol

Genes (15): CDK5 BIN1 DKK1 PHKG2 SNCA IFNG APBB1 HGF DYRK1A PRKAA1 SORL1 CLU FYN PICALM GSK3B
Column: ALZ-21-e14416-s001.docx-1-Gene

Paper: PMC11848168
